Paper: PMC5065298
Source: Rummagene, which extracts columns of genes from supplementary tables. Genes are given as human symbols even where the study used another organism, and not in the table's order.

Column: ijmm-38-05-1338.nxml--Gene_refGene
Caption: and a compound heterozygous mutation in the succinate-CoA ligase GDP-forming beta subunit (SUCLG2) gene (**Table VI**)  Selected candidate genes and variants in family 9ANKEF1COMMD7DDHD1EBF2EVPLSUCLG2SUPT6H
Genes (7): SUPT6H, EBF2, SUCLG2, COMMD7, EVPL, DDHD1, ANKEF1
